Gene lists read by software from the paper's tables and supplementary files (Rummagene). Names were converted to human gene symbols, whatever the organism studied; row order is not kept.

Genes (11): NEDD4L NIP7 TMED10 SGK3 CPEB2 ATM PSME3 BAMBI CLU PHF21A SYNGAP1
Column: ijerph-19-02936.nxml--Unnamed_1
Caption: topological characteristics, which led to 112 genes screened from lncRNA- (Table 2) and pseudogene-related (**Table 3**)  Topological characteristics of target genes regulated by pseudogenes in the PPI networkHIST2H3PS2HIST1H4FHIST3H3HIST2H3DHIST1H2AJHIST2H2ABHIST1H3JATMHIST1H2AIHIST1H1EHIST1H1AHIST1H2ADPHF21AWHSC1KAT6ACBX6IGF1POU5F1PAX6NFKBIAIKBKBAIRECCND2CTBP1CCL2SOD2ICAM1TET3AKT3FGFR2CSF2EYA2WWC1FGFR1TNFAIP3TAL1TNRC6CERCC6TUBA1AZC3H12ATUBB4ACDK5WWOXSIRPAFOXP1RCVRNTACC3NFKBIETNIP2BIDIGFBP3BCL2FGFRL1THPOZIC1CADM1HOXB7PTX3TUBA4APLAT

Genes (60): TUBA1A F7 H4C6 AIRE SYN3 CSF2 BCL2 H3C12 VAMP8 H3-7 CACNA1E FGFR2 H2AC14 ZC3H12A RCVRN EXOC4 GNG12 WWOX SOD2 KAT6A H1-1 CBX6 IKBKB TAL1 H2AC13 H2AC21 IGF1 VAMP1 TUBA4A CAV3 FGFR1 AKT3 SYT11 CDK5 H1-4 POU5F1 TGM1 SCN1B ICAM1 FOXP1 H3-4 KIF5C FZR1 H2AC7 CLU PHF21A NSD2 CTBP1 BID TNFAIP3 ATM WWC1 H3C13 NFKBIA CCL2 CCND2 PAX6 TUBB4A CD59 TUBB8
Column: ijerph-19-02936.nxml--Genes; ijerph-19-02936.nxml--Genes_5

Genes (60): CAV3 EXOC4 H3-7 SOD2 FGFR1 CABP4 POU5F1 BCL2 VAMP8 ATM SCN1B CBX6 WWOX MYO5B FZR1 CTBP1 BID SYN3 CCK TCEAL6 UBE2K CCND2 NFKBIA CREB3L3 CD59 AKT3 NLGN2 IKBKB ZIC1 WWC1 CACNA1E KCND3 CLU XCL1 CCL2 WDFY2 FNDC5 TGM1 CDK5 ICAM1 SPTB COPZ2 RCVRN TUBA1A GNG12 SOD3 CSF2 ZNF395 SYNGAP1 PAX6 RAB11FIP5 CAMK1G LIN7C KIF5C IGF1 F11R PLAT RGMA TUBB4A F7
Column: ijerph-19-02936.nxml--Genes_1

Genes (60): HAND2 NFKBIE H3C13 H4C6 EYA2 WWOX NSD2 IGF1 CD59 GRK2 IKBKB BID H2AC13 SIRPA H2AC7 CDK5 ATM H2AC21 CADM1 ERCC6 TUBA1A SGK3 TNFAIP3 TUBA4A ICAM1 PAX6 H1-1 BCL2 FGFR1 TUBB4A TNIP2 THPO CCL2 SOD2 CLU CSF2 KAT6A AKT3 H3-4 HOXB7 FNDC5 H3-7 POU5F1 TET3 H3C12 FGFR2 PHF21A IGFBP5 CTBP1 NFKBIA WWC1 RCVRN LIN7C ZC3H12A NRG1 H2AC14 IGFBP3 CSH1 CCND2 PLAT
Column: ijerph-19-02936.nxml--Genes_2

Genes (60): ZIC1 H2AC13 IKBKB TET3 PHF21A WWC1 TNFAIP3 H3C13 FOXP1 TNIP2 ERCC6 HAND2 IGFBP3 AIRE SOD2 CBX6 H2AC14 ATM BID FZR1 CSF2 CCND2 HOXB7 FGFRL1 IGF1 H3C12 PCGF3 TUBB4A FGFR1 CCL2 H3-7 TAL1 NRG1 NFKBIE FGFR2 BCL2 H2AC7 H2AC21 ZC3H12A TNRC6C NFKBIA KAT6A CDK5 H1-4 ICAM1 H3-4 SIRPA WWOX EYA2 CTBP1 THPO H1-1 H4C6 AKT3 RCVRN NSD2 PAX6 TACC3 POU5F1 TUBA1A
Column: ijerph-19-02936.nxml--Genes_3

Genes (60): SYN3 BCL2 CTBP1 TNFAIP3 ATM NFKBIE PTX3 H4C6 IGFBP3 H1-1 IKBKB TUBB4A PPL H3-7 LCE1D PHF21A LCE1F H3C12 PAX6 CCL2 SYT11 SIRPA H3-4 H2AC21 VAMP8 CCND2 AIRE KAT6A FGFR2 H3C13 ICAM1 SCN1B TNIP2 SOD2 KCND3 FGFR1 TUBB8 RCVRN NFKBIA NSD2 PKP2 TET3 TUBA1A ZC3H12A TUBA3C TCEAL2 H2AC7 RGMB CSF2 TUBA4A CBX6 AKT3 IGF1 FOXP1 SYT17 VAMP1 H1-4 H2AC14 POU5F1 H2AC13
Column: ijerph-19-02936.nxml--Genes_4

Genes (60): EYA2 TET3 TUBA4A TNFAIP3 RCVRN BID NSD2 H2AC13 THPO CSF2 CCND2 IGFBP3 ZC3H12A CBX6 NFKBIA H1-4 H3C12 WWOX POU5F1 H2AC21 ICAM1 FGFR1 PHF21A AKT3 FGFR2 PTX3 TACC3 CDK5 H1-1 TUBB4A TNIP2 PAX6 HOXB7 SOD2 TNRC6C FOXP1 CADM1 WWC1 H2AC7 H3C13 ZIC1 FGFRL1 NFKBIE TUBA1A H3-4 SIRPA CCL2 TAL1 BCL2 ERCC6 CTBP1 PLAT IKBKB IGF1 H3-7 ATM H4C6 KAT6A H2AC14 AIRE
Column: ijerph-19-02936.nxml--Genes_6

Paper: PMC8910615
